Source: Rummagene, which extracts columns of genes from supplementary tables. Genes are given as human symbols even where the study used another organism, and not in the table's order.

Genes (8): ADK EFHC2 FOXC2 KLF5 MAPK10 P3H2 SCAF11 TMEM132B
Column: 12967_2025_Article_7674.nxml-Table_5-Front_Partner_ENSEMBL_Gene_ID

Genes (10): ADAMTS3 ADK ARID2 CCNA1 EFHC2 FGF23 KLF5 PCDH9 PTPN13 SPRY2
Column: 12967_2025_Article_7674.nxml-Table_5-Back_Partner_ENSEMBL_Gene_ID; 12967_2025_Article_7674.nxml-Table_5-Back_Partner_Gene_Symbol

Genes (14): ADAMTS3 ALK ANOS1 ARID2 CCNA1 EPG5 FGF23 LRP1B MCM10 NEGR1 RUNX2 SCAF11 VAMP7 ZNF608
Column: 12967_2025_7674_MOESM1_ESM.xlsx-Supplementary_Tab_11-Supplementary_Table_11_KEGG_pathway_analysis; 12967_2025_7674_MOESM1_ESM.xlsx-Supplementary_Tab_11-Unnamed_1

Paper: PMC12870535
